Paper: PMC12486017
Source: Rummagene, which extracts columns of genes from supplementary tables. Genes are given as human symbols even where the study used another organism, and not in the table's order.

Column: thnov15p9375s2.xlsx-Table_S2-Unnamed_2
Genes (373): ACTA1 ACTB ACTBL2 ACTC1 AGR2 ALB ALDOA ALDOB ALDOC ALYREF ANXA1 ANXA2 ARG1 ARPC4 ASAH1 ATP5F1A ATP5F1B ATP5PO ATP6V1G1 AZGP1 AZU1 BLMH BTD CALD1 CALML5 CASP14 CBR1 CDSN CEACAM1 CEACAM5 CEACAM6 CEACAM8 CFL1 CHGA CHMP5 CKB CLIC1 CMA1 CNBP CNN1 CNOT12 COL14A1 COL1A2 COL6A1 COL6A2 COL6A3 CORO1A CPA3 CPS1 CRMP1 CRNN CS CSRP1 CSTA CTNNB1 CTSB CTSD CTSG CTSZ CYCS DCD DDX17 DDX19B DDX5 DEFA3 DEFA5 DEFA6 DES DMBT1 DPYSL2 DPYSL3 DSC1 DSC3 DSG1 DSP DUT DYNC1H1 DYNLRB2 ECM1 EDF1 EEF1A1 EEF2 EHD2 EHD4 EIF4H ELANE EMILIN1 ENO1 ENO2 ENO3 EPX FABP1 FABP2 FAU FBN1 FBN2 FCGBP FGA FGB FLG FLG2 FLNA FN1 FTL GAPDH GFAP GGCT GLUL GNS GSN GSTP1 H1-1 H1-2 H1-3 H1-4 H1-5 H1-6 H2AZ1 H2BC11 H2BC12 HBB HBD HBE1 HBG2 HDGF HLA-C HMGA1 HMGA2 HMGN1 HNRNPA1 HNRNPA2B1 HNRNPA3 HNRNPC HNRNPCL2 HNRNPD HNRNPH1 HNRNPK HRNR HSPA1B HSPA2 HSPA5 HSPA6 HSPA8 HSPB1 HSPB6 HSPB7 HSPE1 HSPG2 IL16 ITPKB JCHAIN JUP KGD4 KPRP KRT1 KRT10 KRT12 KRT13 KRT14 KRT15 KRT16 KRT17 KRT18 KRT19 KRT2 KRT20 KRT24 KRT27 KRT28 KRT3 KRT31 KRT37 KRT4 KRT5 KRT6A KRT7 KRT71 KRT72 KRT73 KRT74 KRT76 KRT77 KRT78 KRT8 KRT84 KRT85 KRT86 KRT9 KRTAP11-1 LAMP1 LASP1 LCN1 LCP1 LEMD2 LGALS1 LIPF LTF LYZ MAN2B1 MAT2B MATR3 MIF MMP9 MPO MRPS14 MUC5AC MYH11 MYH9 MYL12B MYL6 MYL9 MZB1 MZT2A NDRG1 NDUFA12 NDUFA2 NDUFB4 NEFH NHERF2 NUDCD2 NUMA1 P4HB PARK7 PCLO PDCD5 PDIA3 PDLIM3 PDLIM4 PDLIM7 PEBP1 PEPD PFN1 PGA4 PGC PGK1 PIP PKM PKP1 PKP2 PKP3 PLIN1 POP7 POSTN POTEE POTEF POTEI POTEJ PPIA PPP1R12B PPP1R1B PRDX1 PRDX2 PRELP PRG2 PRKAR2B PRPH PRSS1 PRSS3 PTPN6 PYGB PYM1 RALY RALYL RBM14 RBMX RBMXL2 RBMXL3 RBP2 RNASE2 RNASE3 RPL11 RPL12 RPL13 RPL17 RPL18 RPL18A RPL19 RPL22 RPL23 RPL23A RPL24 RPL27 RPL27A RPL29 RPL31 RPL36 RPL38 RPL4 RPL7 RPL8 RPS10 RPS11 RPS14 RPS16 RPS17 RPS18 RPS19 RPS20 RPS21 RPS23 RPS25 RPS26 RPS27A RPS28 RPS29 RPS3 RPS4X RPS6 RPS8 RPS9 S100A7 S100A9 SARNP SEMG1 SEMG2 SEPTIN9 SERBP1 SERPINH1 SLIRP SMTN SNRPD2 SNRPD3 SP100 SPTAN1 SRRM2 SRSF1 SRSF2 SRSF3 SRSF4 SRSF5 SRSF6 SRSF7 SRSF9 SUB1 SUCLG2 SYNM TAGLN TAGLN2 TAX1BP3 TBL2 TGFBI TGM2 TGM3 TKT TMEM109 TNC TOR1AIP1 TPI1 TPM2 TPM4 TPP1 TPSB2 TTN TTR TUBA1A TUBB TXNDC5 TYMP UBA52 UBB UQCRB VAPA VAPB VCL VCP VIM VTN WIPF1 YBX1 YBX3 YWHAE YWHAG YWHAZ
